Gene lists read by software from the paper's tables and supplementary files (Rummagene). Names were converted to human gene symbols, whatever the organism studied; row order is not kept.

Genes (24): TBX6, ESR1, DLG5, LHX1, BMP4, RARA, KMT2D, HOXA10, WNT4, MKKS, TBC1D1, HNF1B, LAMC1, WNT9B, CTNNA3, PAX8, SHOX, PKD1, MYCBP2, GREB1L, MMP14, SPECC1L, BMP7, LRP10
Column: fendo-15-1368990.nxml-Table_2-Gene

Genes (40): FOXO1, LIFR, PDE4D, MYOCD, GNAT3, SPTB, FGF12, MSRA, ITIH5, LARS2, GLI3, SRD5A2, PTPN3, SEMA6D, BMP2, PAX2, RSPO4, ANKRD11, FSTL5, GATA3, SLC30A8, CSMD1, SALL3, NAV3, DOCK4, TNK2, SON, HIRA, EMX2, CLIP1, FGFR1, MSH4, ZFAND3, KLHL4, SLC7A11, TEK, PRKX, ACTR3B, OR2T2, FAAH2
Column: Table_1.docx-0-Supplementary_Table_S1_Non-recurrent_candidate_variants_reported_in_MRKH_syndrome_patients_1

Paper: PMC11063329
